Paper: PMC8400955
Gene lists read by software from the paper's tables and supplementary files (Rummagene). Names were converted to human gene symbols, whatever the organism studied; row order is not kept.

Column: pharmaceuticals-14-00719.nxml--CYP_Isoform
Caption: CYP2C19, CYP2D6, and CYP3A4 was investigated using human liver microsomes and specific probe substrates (**Table 11**)  The IC50 values of ZB716 against CYP1A2, CYP2B6, CYP2C8, CYP2C9, CYP2C19, CYP2D6 and CYP3A4 (n = 3)CYP1A2CYP2B6CYP2C8CYP2C9CYP2C19CYP2D6CYP3A4-MCYP3A4-T
Genes (6): CYP2D6, CYP2C9, CYP2C8, CYP2B6, CYP1A2, CYP2C19
